Gene lists read by software from the paper's tables and supplementary files (Rummagene). Names were converted to human gene symbols, whatever the organism studied; row order is not kept.

Genes (677): MAP3K4, CHD3, POLD2, ATRX, GTF2H4, HLTF, ACTR6, ATP6V1G2, STAT6, GOSR1, OPA1, FBXL7, PPCDC, DOT1L, NTMT1, XPA, NEXMIF, RECQL5, PBRM1, RPS6KA4, SLC12A3, SLC9A2, VPS16, NAA10, UBE2S, ERCC5, RAD50, ASF1B, RPS6KA2, PPM1B, POLH, BAZ2A, BRPF3, PPP2CB, CCNE2, ERCC3, ATM, CSNK1E, SENP1, SIGMAR1, OPN1MW2, REV1, RAD18, SC5D, SRSF3, DCX, PPP2R5D, SLC38A7, KCNA7, BRD2, CETN1, BLTP1, MLLT6, MAPRE3, GOLPH3L, H2BC6, BCO1, SARS2, MUS81, H2BC11, HDLBP, RHO, USP14, UBE2V2, PLS3, DOLPP1, H2BC1, OPN5, DHRS3, GTF2H2C, GOT1L1, DCLK1, VPS33B, USP9Y, CCS, H3-3B, RAD1, DRC8, EXOSC10, SLC9A6, PRDX3, DNAJA2, SOD3, EDEM1, BUB1, CDK18, SOD1, RPS6KA1, CDK12, ATP6V1E2, ERCC2, SLC12A6, PLD1, TP53RK, SLC43A3, MMS19, AP1S2, SETDB2, CRY2, SUB1, H2BC12, UVRAG, H2BC10, CSNK2B, EP300, ATR, KAT2B, CRISP3, PPP4R3B, LBR, STXBP3, CNOT7, ASF1A, INPP5B, USP34, PSMB11, CCNB3, PSMB5, ACTR1A, GOLPH3, FOXM1, CASP7, MCM3AP, ZMIZ2, GOT2, BRSK1, CHEK2, RAD51D, SIN3A, SENP2, POLR2I, POLQ, EIF5B, RPA2, FBXL15, VPS13D, MON2, UBE2T, NF1, TOP3A, CHAF1B, GEN1, BRSK2, TUBB4B, RAD23B, SLC12A5, CCND3, PIAS1, RFC2, CDK14, UNG, ATP6V1D, USP40, ERCC1, UBE2B, PSMD8, SLC38A8, FEN1, INPPL1, SLC9A3, DDX11, SGK1, SAV1, RFC4, CNOT8, GRAMD1A, RPS6KA3, STX16, RASSF2, STX12, H2AB3, INPP5F, UBE2F, SENP3, CCNE1, SGK2, KCNA5, STAT4, ACVR1C, FOXO4, STAT1, MRE11, RPS6KB1, RARS2, WWOX, OSBPL6, BAZ1A, ARPC3, YWHAE, ADK, STK3, RPL12, ING3, SETMAR, KCNA10, RAD52, CSNK1G3, CCND1, YEATS2, WDSUB1, SLC12A9, CNOT6, CSNK1G1, CSNK1D, SRSF1, DSCC1, DCLK3, FBXL2, YEATS4, USP9X, TPR, STK33, VPS33A, PIAS3, FOXO6, H2BC5, H2BC21, SMARCC1, CSNK1A1L, THOC2, RPL18A, RAD51, EIF2AK3, ATG9B, XRCC3, BRD4, RTEL1, CTDNEP1, ALKBH8, H2BC8, SMC6, NTHL1, SMARCAD1, RPL31, GET3, EXO1, VPS13A, ACTR1B, TTF2, RPA1, RPRD1A, ATG14, MRM1, DHX58, LATS2, PDE12, SLC12A7, NAA11, MTIF2, PUDP, GRK2, SLC9A5, JAZF1, ENTPD8, H3-3A, FBXL4, CETN3, ATP6V1G3, LIG4, WDHD1, RECQL, NAP1L3, USP7, GALK2, PCNA, CRISP1, ACTR5, RTN4IP1, SLC9A7, CREBBP, EYA2, CHD7, OSBP, MRTO4, CDK13, DHCR7, SETD2, RAD51C, RRM1, PER1, LIG1, RPS12, H2BC15, XPC, KAT2A, REV3L, UBE2V1, CHD6, PIAS4, DCLK2, SLC12A2, RPA4, RNASEH2A, WDR44, CCND2, VPS52, BUB1B, DDX6, CDC25B, USP47, PLS1, ERCC4, ENTPD2, PHKG1, EIF2AK2, H3C11, CDK9, CCNA2, JADE3, LSM1, SRSF6, BRDT, EYA4, SRSF5, CHTF18, HDAC8, BRD1, H3C7, ENTPD1, LIG3, SESN2, ATP6V1G1, NOCT, GTF2H1, XRCC6, SLC12A8, UBE2NL, ENTPD7, PRKDC, ENTPD3, RRAGD, SLC9A1, RPS6KA6, SMARCB1, H3C1, SIN3B, ENTPD4, GRAMD1C, H2AB1, BICC1, HHAT, ATG9A, PPP2R5C, IDH1, TIA1, BLM, GTF2H5, CYC1, KCNA6, PER2, RAD54L, XPO5, TUBB4A, KPNA4, H3C12, THNSL1, VPS29, TRPC1, SMARCC2, NAA20, BRD3, SMARCA5, RACK1, EDEM3, SRSF4, ATP6V0C, RRAGC, PPM1N, RASSF6, PRKCB, H2BC4, APTX, MYO3A, USP10, FBXL16, ATP5F1B, SLC43A2, DDX20, AHI1, SLX1A, MAPRE2, CRY1, CETN2, NSD1, SRSF7, KCNA3, FBXL20, SMC5, CSNK1G2, PPP2R5B, TGFBR1, H3C10, H2AZ2, TRPC5, AKT2, BPTF, NUP107, PIF1, PPP2CA, KCNA1, OPN1MW, MINDY2, ARFGAP1, VPS13B, OSBP2, PRKCA, RPE65, ATP6V0D2, PPP2R2C, DCLRE1A, STXBP2, MRPL2, RAD17, ALDH18A1, DNAJC2, ANAPC10, PIAS2, MEN1, AP1S3, CCNO, POLR2D, MTRF1L, GFM1, JADE2, SLC9A4, EYA3, SMC1B, SENP5, TRMT9B, OXA1L, H2AZ1, INPP5K, SDR16C5, BAZ2B, SESN3, PPP6C, OPN1SW, GTF2H3, OPN4, EIF2AK1, PPP2R5A, SLC12A1, SMARCA1, PPP2R2D, BAZ1B, GRK3, GALK1, STXBP1, PPP4R3A, MNAT1, RIGI, SGK3, AP2S1, SMARCA4, WDR25, TM7SF2, ATP6V0B, CCNA1, ACVR1B, KPNA3, ACTL9, CHD1, TSNARE1, PPP2R2B, RPRD1B, ACTL8, OSBPL7, SMC1A, RRH, H3C4, KCNA2, PHLPP2, RBM42, GOT1, SYNJ1, CCNB2, OPN3, POLK, EDEM2, CNOT4, ANGEL2, SLC43A1, UBE2N, THNSL2, H2BC12L, PIK3R4, FANCM, INPP5E, PRDX1, SAC3D1, JADE1, H3C15, BUD31, INO80, CAMTA2, UBE2A, FBXL14, FBXL17, RPL15, H2BC14, NAP1L4, TTBK2, OCRL, SLC25A1, SRSF9, SUV39H1, TIPRL, LIAS, EHMT1, STAT5A, H3C14, OSBPL2, TANGO6, OPN1MW3, SCARB1, CHD2, SETDB1, CDC25A, DCLRE1C, DNAJC1, PIN1, HSD17B13, GRAMD1B, ACTL6B, MLLT10, TUBB, ATP6V1A, PSMB8, MYO3B, POLI, VPS13C, PPM1A, PRDX4, COX18, WDR88, FOXO3, CNOT6L, H3-5, CHD4, SESN1, ATP6V1F, HHATL, TOP3B, PSMA4, PTPA, PNKP, STX7, ELOC, RARS1, NTMT2, RPS6KB2, ATP6V1H, ZMIZ1, INPP5D, IFIH1, VPS53, STAT3, TIMELESS, NFYA, RAD51B, CDC40, FOXO1, H3-4, BIN3, CAMTA1, RECQL4, PTRH2, CDC25C, CHD5, PHLPP1, PRDX2, RASSF4, INPP5J, GRAMD2A, CCNB1, POLN, LATS1, TRPC4, FBXL13, RINT1, CPT2, TIAL1, AK8, MTRF1, H2BC3, CHEK1, BCO2, CHD9, PRMT5, H3C8, SLC12A4, SMARCA2, RAD23A, RPS6KA5, ATP6V0D1, RPRD2, PLD2, CDK16, PGD, CASP3, PRKCG, NAP1L2, VPS18, ERG28, RPS17, CFDP1, HYOU1, CECR2, GRAMD2B, DNAJA4, CHD8, SUV39H2, EYA1, AKT3, CHAF1A, H2BC7, BRPF1, DNAJA1, AKT1, VPS8, NSD2, RDH10, GTF2H2, SLC9A9, PPP2R2A, OPN1LW, SACM1L, DNAJB11, COX10, ANGEL1, RAD54L2, OSBPL1A, BRIP1, H2BC18, CRISP2, SLX1B, SLC9A8, H2AB2, RPL13, STAT2, IDH2, STK4, PPP2R5E, KCNA4, PER3, AK2, MINDY1, H3C6, NAP1L1, ERCC6L, MAPRE1, SYNJ2, AP4S1, NSD3, OSBPL3, PHKG2, STAT5B, LCP1, YME1L1, H3C13, RPL21, WRN, ATP6V1E1, EIF2AK4, ERCC6L2, CDK15, EHMT2, HSD17B11, TTBK1, AP1S1, CSNK1A1, RTF1, USP48, USP24, SDHB, CDK17, DCLRE1B
Column: oncotarget-08-19156-s008.xlsx-Sup_Table_7_fin-Ensembl_Gene_ID
Caption: implicated 684 human genes as potentially involved in resistance to UV, radiation, or cisplatin (**Supplementary Table 7**)

Genes (678): TIPRL, KCNA10, OSBPL1A, RPRD2, PUDP, STK4, SESN3, SENP1, CCND2, TTBK1, SLC9A4, MAPRE1, XPO5, EDEM1, HHAT, CHAF1B, BCO1, DHCR7, FBXL20, WRN, BRPF1, TIA1, ANAPC10, PPM1B, VPS33B, ENTPD8, EIF2AK4, PRMT5, LATS1, CRISP1, ERCC6L2, BRPF3, BAZ1B, KPNA3, PPP6C, EIF2AK1, AKT1, ATM, SLC9A9, FOXO1, ACVR1C, RDH10, BIN3, FOXM1, SLC12A5, ATG9A, H3C7, ERCC2, ENTPD2, TANGO6, GTF2H3, RAD52, FOXO3, SENP3, COX18, BRIP1, PNKP, RARS2, CHD1, RPS6KA1, PPM1N, CSNK1G3, RPS6KA6, RAD51D, GRAMD2B, KCNA2, YEATS2, TPR, CDC25C, BRD3, SRSF1, PLD1, ACTR1B, ATG9B, CRISP2, H2BC5, UBE2NL, NFYA, LIAS, PIF1, JADE1, BRDT, RAD51, OSBPL6, ENTPD3, CDC25A, RNASEH2A, CSNK2B, SLC9A7, H2BC12L, STX16, MRM1, RPL12, H2BC14, SETD2, UBE2V1, GRAMD1C, EIF2AK2, NAA20, GTF2H2C, CCNA1, SARS2, SUV39H1, SMC5, H2BC15, CCNB2, STAT5B, HYOU1, TOP3B, SLC9A8, H3C12, FOXO6, H3C13, H3-3B, POLH, CETN3, YME1L1, FBXL14, VPS13C, H2BC12, BICC1, PPP2R5D, ERCC3, CDK17, INPP5K, YEATS4, UBE2S, BPTF, CHD4, CCNB3, ATRX, SCARB1, DNAJC2, VPS33A, PIK3R4, ATP6V0D1, PHKG2, TRPC1, GTF2H4, CSNK1A1L, VPS53, NAP1L4, RAD23A, ATP6V1E2, CAMTA1, SLC38A8, LIG1, NSD2, AP1S3, CSNK1D, XPC, PIAS3, OPN1LW, SMARCC1, RTF1, CETN1, CSNK1A1, MLLT6, DCLRE1A, LIG4, PBRM1, OPN1MW2, RPRD1A, GOSR1, H2AB1, SOD1, PPP2R5C, ATP6V1G1, SLC9A1, BLM, SLX1A, STXBP1, PPP2R5A, USP40, MAPRE2, ANGEL1, CCNB1, FEN1, H2AB3, H3C10, ATP6V1D, CHEK1, BUD31, EYA4, FOXO4, EYA1, SMARCB1, LBR, PSMB11, CHD8, ATP6V0D2, OCRL, MNAT1, GOT1L1, H3C15, SRSF5, USP34, VPS13B, OSBPL7, PIAS4, POLN, FBXL2, EYA3, TM7SF2, VPS52, ACTR6, PPM1A, MAP3K4, H3-3A, HLTF, PPP4R3B, H3-5, YWHAE, PPP2R2B, OPN4, APTX, PHKG1, XRCC3, USP24, OSBPL3, AKT3, ATP6V0C, SMARCA4, INPP5D, RPA4, SAC3D1, USP10, PSMB8, DNAJA4, CASP7, AP4S1, NSD1, CDK15, NAP1L2, SLC9A6, EYA2, UBE2B, RECQL5, PGD, PIN1, ATP6V0B, OPN5, TGFBR1, SMC1B, BAZ2B, SC5D, DNAJA1, DOLPP1, FBXL15, ENTPD4, ELOC, RPL15, PSMA4, FANCM, MRPL2, RINT1, SESN2, KCNA3, SMC6, NAA10, ASF1B, RTEL1, CHD6, CASP3, PRKDC, CSNK1G1, ENTPD1, WDR44, RASSF6, CPT2, VPS13A, THNSL1, ATP6V1G3, ATP6V1A, TUBB4A, PPP2CA, CDK14, DCLRE1C, H3C4, NF1, BLTP1, DNAJC1, POLQ, MINDY2, LCP1, DCLK1, WDSUB1, FBXL7, JADE2, TIAL1, SMARCA5, GTF2H2, KCNA6, BORCS8-MEF2B, FBXL4, VPS18, ACTL9, SLC9A5, STXBP3, LSM1, CNOT8, RARS1, ACTL6B, MYO3A, STXBP2, RBM42, USP9Y, PSMD8, DCX, POLI, JADE3, STX12, UBE2N, MEF2B, ERCC6L, SLX1B, DDX6, SLC12A9, SGK2, RAD23B, MLLT10, TSNARE1, SLC12A2, SYNJ2, MTRF1, CHTF18, MAPRE3, CTDNEP1, FBXL16, DCLK2, USP7, H3C8, KPNA4, H3C1, HSD17B11, PLS3, SRSF3, GFM1, H3-4, H2AZ2, SLC9A3, NAA11, ATR, SMC1A, POLK, SLC43A3, VPS16, CCNE1, GRK2, TOP3A, WDHD1, ERCC5, CDK9, PPCDC, SUB1, MUS81, RRAGC, EIF2AK3, SMARCAD1, MCM3AP, RIGI, TUBB, PER1, BRD2, H3C2, MMS19, SRSF4, SLC12A7, GOT1, CFDP1, PTPA, CCS, CAMTA2, NTMT1, SRSF6, UVRAG, CCND3, PLS1, RRH, PPP4R3A, PPP2CB, RASSF2, ERCC1, RRAGD, JAZF1, PRDX2, MRTO4, DCLRE1B, SLC12A1, UBE2V2, AKT2, RPE65, HHATL, GRAMD1B, RPS6KA3, OPN1MW, PLD2, DDX20, POLR2D, GET3, PPP2R2D, DSCC1, ATP5F1B, CHD5, AK8, SLC9A2, TTBK2, RHO, CNOT6L, BRSK1, SLC12A6, OSBP2, H2BC18, RECQL4, PHLPP1, HDLBP, RPA2, CDK18, VPS8, BCO2, CNOT6, BAZ2A, USP48, H3C14, UNG, NTMT2, H2AB2, RAD50, PPP2R2A, CHD9, RTN4IP1, SETDB2, INPPL1, BRSK2, KCNA4, HSD17B13, DOT1L, KCNA5, XPA, H2AZ1, RPS6KA2, EDEM2, STAT4, STAT1, DRC8, CHEK2, MTRF1L, INPP5F, CSNK1E, ALKBH8, RAD51B, CDC40, GTF2H1, C8orf44-SGK3, FBXL13, RACK1, GRAMD2A, PSMB5, STK3, SDR16C5, PCNA, RASSF4, CYC1, PPP2R2C, CHD2, STX7, AP1S2, EXO1, RPS6KB2, NUP107, SMARCC2, DNAJA2, SGK1, EXOSC10, ALDH18A1, VPS13D, SRSF9, TP53RK, RAD17, AP2S1, POLD2, BRD1, KAT2B, NOCT, COX10, NAP1L1, EIF5B, USP14, PRKCB, MON2, OSBP, CDK16, STAT3, RAD54L, THOC2, H2BC21, SMARCA1, PPP2R5E, SYNJ1, CRY2, UBE2F, INO80, OXA1L, RECQL, GTF2H5, CCNE2, SIN3A, SIN3B, DHX58, CDK13, PHLPP2, DHRS3, IFIH1, ACTL8, GEN1, OPN1SW, H2BC3, INPP5E, NTHL1, INPP5B, MINDY1, PRKCG, STAT2, MYO3B, RAD51C, RAD1, GALK1, SAV1, FBXL17, RPS6KA5, GOT2, RPS17, TTF2, ARPC3, TRMT9B, CHD3, AHI1, CRISP3, IDH1, SLC43A1, CDK12, SMARCA2, ATP6V1F, ACTR1A, GRAMD1A, AP1S1, PIAS2, SESN1, SLC25A1, TRPC5, KCNA1, CRY1, OSBPL2, RPRD1B, MTIF2, RPL21, BAZ1A, CETN2, SENP2, NSD3, CCND1, H2BC11, IDH2, USP9X, RPS12, BUB1B, GALK2, PER2, SENP5, CNOT4, CCNA2, PRDX3, RRM1, AK2, ACVR1B, SDHB, ACTR5, RPS6KB1, REV3L, WDR25, TRPC4, CCNO, MEN1, PIAS1, EDEM3, ANGEL2, RPA1, ADK, SUV39H2, ENTPD7, RPS6KA4, SLC12A4, H3C6, TUBB4B, ZMIZ1, RFC4, CECR2, VPS29, ING3, ERG28, H3-7, KCNA7, RPL13, SETMAR, EHMT2, TIMELESS, ARFGAP1, PER3, STAT5A, H3C3, SETDB1, PDE12, PTRH2, RPL31, OPN1MW3, KAT2A, UBE2A, RAD54L2, HDAC8, LIG3, CHD7, SIGMAR1, POLR2I, SOD3, CNOT7, PRKCA, RFC2, ERCC4, SACM1L, REV1, WDR88, SLC43A2, CSNK1G2, EHMT1, STAT6, DCLK3, CDC25B, LATS2, BRD4, H3C11, GRK3, ATP6V1G2, GOLPH3L, THNSL2, RAD18, RPL18A, SRSF7, PPP2R5B, MRE11, INPP5J, ASF1A, ZMIZ2, STK33, NAP1L3, PRDX1, EP300, PRDX4, ATP6V1E1, NEXMIF, SLC12A8, ATP6V1H, UBE2T, DNAJB11, OPN3, CREBBP, WWOX, XRCC6, CHAF1A, SLC12A3, SGK3, SLC38A7, DDX11, OPA1, ATG14, GOLPH3, BUB1, USP47, H2BC1
Column: oncotarget-08-19156-s008.xlsx-Sup_Table_7_fin-HGNC_symbol
Caption: implicated 684 human genes as potentially involved in resistance to UV, radiation, or cisplatin (**Supplementary Table 7**)

Paper: PMC5386675
